Paper: PMC9103331 (part 2 of 6)
Gene lists read by software from the paper's tables and supplementary files (Rummagene). Names were converted to human gene symbols, whatever the organism studied; row order is not kept.

Column: 12967_2022_3424_MOESM4_ESM.xlsx-1-Table_S2_List_of_signature_genes_expressed_in_cell_clusters
Caption: (Fig. 1B). Significantly differentially expressed genes in each cluster are shown in Additional file **4**  Additional file 4. Table S2. List of signature genes expressed in cell clusters
Genes (417): ADAM28, ADK, AFF3, ALG13, ANKRD44, AP1B1, APPL1, ARGLU1, ARHGAP15, ARHGAP24, ARID5B, ARL4A, ARRDC2, ASH1L, ATF7IP, ATF7IP2, ATP2A3, ATP2B1, ATRX, BACH1, BACH2, BANK1, BBX, BCAS4, BCL11A, BCL2, BCLAF1, BDP1, BIRC3, BLK, BOD1L1, BORCS5, BPTF, BRAF, BTG1, BTK, CAMK1D, CAMK2D, CCDC6, CCR7, CD19, CD22, CD37, CD40, CD52, CD53, CD55, CD69, CD72, CD74, CD79A, CD79B, CD82, CD83, CEMIP2, CENPC, CHD2, CHD9, CHLSN, CHMP1B, CHPT1, CIRBP, CMTM6, CNPPD1, CNTRL, COBLL1, COL19A1, CTSH, CXCR4, CXCR5, CYBB, CYTIP, DAPP1, DCK, DDX39A, DDX3Y, DENND4A, DGKD, DMXL1, DRAM2, DUSP1, EBF1, EEF1B2, EEF1G, EEF2, EIF1AY, EIF1B, EIF3E, EIF4A2, ELF1, EPC1, ERAP2, EZR, FAM13B, FAU, FCER2, FCHSD2, FCMR, FCRL1, FCRLA, FNBP4, FOXP1, FUS, FYRD1, GCC2, GGA2, GLO1, GNB5, GNG7, GPBP1, HERPUD1, HIF1A, HLA-DMA, HLA-DMB, HLA-DOA, HLA-DOB, HLA-DPA1, HLA-DPB1, HLA-DQA1, HLA-DQA2, HLA-DQB1, HLA-DRA, HLA-DRB1, HLA-DRB5, HNRNPA2B1, HNRNPDL, HNRNPK, HSPA4, HVCN1, IDI1, IDS, IFT57, IL16, IL4R, INPP5D, IRF8, ISG20, ITPR1, ITSN2, JAZF1, JMJD1C, JUN, KDM4B, KDM4C, KDM6B, KLHL24, KMT2E, KPNB1, KRR1, LAPTM5, LAT2, LBR, LDLRAD4, LMBRD1, LSM7, LTB, LY86, LY9, LYN, MANBA, MAP3K8, MAPK1IP1L, MDM4, MED30, MEF2A, MEF2C, MGAT5, MIS18BP1, MS4A1, MT-ATP6, MT-ATP8, MT-CO1, MT-CO2, MT-ND3, MT-ND4L, MT-ND5, MT-ND6, MTSS1, MYCBP2, N4BP2L2, NBPF10, NBPF14, NCF1, NCOA3, NEMF, NGLY1, NIBAN3, NIN, NIPBL, NOP53, NOTCH2, NR1H2, NR4A2, NSD3, NT5C, NUCLEOLIN, ODC1, OGA, ORAI2, P2RY10, PARP1, PARP14, PARP15, PARVB, PAX5, PDE4B, PDE7A, PHACTR1, PHF20, PHF3, PIAS1, PIK3IP1, PIKFYVE, PKIG, PLCG2, PLEKHG1, PLPP5, PMAIP1, PNISR, PNN, POLD4, POU2AF1, POU2F2, PPM1K, PPP4R3A, PRDM2, PRP4K, PRPF38B, PRRC2C, PTK2B, PTMA, PTP4A1, PTPN1, PTPRCAP, PWP1, RAB30, RAB3GAP1, RAB8B, RACK1, RALGPS2, RARA, RASGEF1B, RASGRP2, RB1, RBM25, RBM39, RBM6, RCN2, RCSD1, REL, RESF1, RFTN1, RHOH, RIC1, RLF, RNASE6, RNF138, RNMT, RPA2, RPL10, RPL10A, RPL11, RPL12, RPL13, RPL13A, RPL15, RPL18, RPL18A, RPL19, RPL21, RPL22L1, RPL23A, RPL27, RPL27A, RPL28, RPL29, RPL30, RPL32, RPL35, RPL39, RPL4, RPL41, RPL5, RPL7A, RPL8, RPL9, RPLP0, RPLP2, RPS11, RPS15, RPS16, RPS18, RPS19, RPS2, RPS20, RPS21, RPS23, RPS25, RPS27, RPS27A, RPS4Y1, RPS5, RPS6, RPS8, RPS9, RPSA, RRM2B, RSL24D1, RSRC2, RSRP1, RUBCNL, SASH3, SC5D, SCPEP1, SECISBP2L, SEL1L3, SESN1, SESN3, SETX, SF1, SF3B1, SFPQ, SH3BP5, SIDT1, SKIL, SLBP, SLC25A32, SLC38A1, SLC44A2, SMAP2, SMARCA5, SMC5, SMCHD1, SMDT1, SMIM14, SMNDC1, SNRPA1, SNX2, SNX29, SNX5, SNX9, SP100, SP110, SP140, SP140L, SRRM1, SRSF10, SRSF7, SSH2, ST6GAL1, STAG3, STAP1, STAT6, STK17A, STK4, STX5, STX7, SWAP70, SYK, SYNGR2, SYPL1, TAF1D, TAF7, TAGAP, TAMALIN, TCERG1, TCF4, TCL1A, TENT5C, THOC2, TLE1, TLK1, TMC8, TMEM123, TMEM131L, TMEM154, TMEM156, TMEM243, TMF1, TNFAIP8, TNFRSF13C, TNRC6B, TP53INP1, TPD52, TRA2A, TRAF5, TRIM22, TSC22D3, TSPAN13, TSPAN3, TTC17, TTC3, TUT4, TXNIP, UCP2, USP12, USP8, UTRN, UVRAG, VCPKMT, VPREB3, VPS37B, WASHC4, WDR74, YBX3, YPEL5, YWHAZ, ZBTB16, ZBTB20, ZCCHC7, ZFP36L2, ZMYM2, ZNF10, ZNF292, ZNF318, ZNF331, ZNF644

Column: 12967_2022_3424_MOESM4_ESM.xlsx-2-gene
Caption: (Fig. 1B). Significantly differentially expressed genes in each cluster are shown in Additional file **4**  Additional file 4. Table S2. List of signature genes expressed in cell clusters
Genes (344): ABLIM1, ABRACL, ALG13, AMD1, ANKRD12, ANXA1, AP3M2, AQP3, ARHGAP15, ARHGDIB, ARID4B, ARID5A, ARID5B, ARL4C, BATF, BAZ1A, BCAS2, BCL11B, BCLAF1, BIRC2, BIRC3, BORCS5, BTG1, C12orf57, CALM1, CAMK4, CBLB, CCNH, CCR4, CCR6, CCR7, CCSER2, CD2, CD28, CD3D, CD3E, CD3G, CD4, CD44, CD48, CD5, CD55, CD6, CD69, CD7, CD96, CDC14A, CDK17, CDKN1B, CELF2, CENPC, CHD1, CHD2, CITED2, CLEC2D, CLK1, CNOT6L, CREM, CRTC3, CRYBG1, CSRNP1, CXCR4, CYCS, CYLD, CYTH1, CYTIP, DDIT4, DDX24, DDX3Y, DENND4A, DNAJB1, DOCK10, EEF1A1, EEF1B2, EEF1D, EEF1G, EEF2, EIF1, EIF3E, EIF4B, ELF1, EMB, EML4, EPC1, ETS1, EVI2A, EVL, EZR, FAAH2, FAM107B, FAM177A1, FAS, FKBP5, FLT3LG, FOXP1, FUS, FXYD5, FYB1, FYN, G3BP2, GATA3, GIMAP7, GLIPR1, GPBP1, GPCPD1, GPR132, GPR171, GPR183, GPRIN3, GSPT1, GYPC, HAUS3, HERPUD2, HIVEP2, HLA-A, HNRNPA0, HNRNPA1, HNRNPUL1, HSPA9, HSPH1, ICOS, IDS, IFITM1, IKZF1, IL6ST, IL7R, INPP4B, IPCEF1, IQGAP2, ITK, ITM2A, IVNS1ABP, JAK3, JMJD1C, JUN, KLF2, KLF3, KLF6, KLRB1, LDHA, LDHB, LEF1, LEPROTL1, LPAR2, LTB, MAL, MAML2, MAPK1IP1L, MBNL1, MCUB, MGAT4A, MTHFD2, MYADM, NASP, NDFIP1, NDUFV2, NOP53, NOP58, NPM1, NR3C1, NSMCE3, NUP98, ODF2L, OSBPL8, OXNAD1, P2RY10, P2RY8, PABPC1, PARP8, PBX4, PBXIP1, PDCD4, PDCL3, PDE3B, PDE4D, PELI1, PER1, PFKFB3, PGAP1, PGK1, PIK3IP1, PIK3R1, PIM1, PIM2, PLK3, PPP1CB, PPP1R2, PPP2R5C, PRKCH, PRRC2C, PTGER4, PTMA, PTPRC, RASA3, RBL2, RBMS1, RCAN3, RGCC, RGS1, RGS10, RHOH, RNASET2, RNF125, RNF138, RNF149, RNF19A, RORA, RPL10, RPL10A, RPL11, RPL12, RPL13, RPL13A, RPL14, RPL15, RPL18, RPL18A, RPL19, RPL21, RPL23A, RPL24, RPL27, RPL27A, RPL28, RPL29, RPL3, RPL30, RPL32, RPL34, RPL35, RPL35A, RPL36, RPL36A, RPL37, RPL38, RPL39, RPL4, RPL41, RPL5, RPL6, RPL9, RPLP0, RPLP1, RPLP2, RPS12, RPS14, RPS15, RPS15A, RPS16, RPS18, RPS19, RPS2, RPS20, RPS21, RPS23, RPS25, RPS27, RPS27A, RPS28, RPS29, RPS3, RPS3A, RPS4X, RPS4Y1, RPS5, RPS6, RPS7, RPS8, RPSA, RSBN1, RSL1D1, S1PR1, SAMHD1, SARAF, SATB1, SBDS, SC5D, SCML1, SELENOK, SELL, SERINC5, SESN3, SF1, SFPQ, SFXN1, SH2D2A, SKAP1, SKIL, SLC2A3, SLC39A8, SLC71A1, SLFN5, SMCHD1, SOCS1, SOD1, SPOCK2, SRGN, SRSF5, SRSF7, ST3GAL1, STAT3, STAT4, STING1, STK17B, STK4, SYNE2, SYTL3, TAF4B, TC2N, TCF7, TENT5C, TMEM123, TMF1, TNFAIP3, TNFAIP8, TNFSF8, TNIK, TNIP2, TOB1, TOMM20, TOMM7, TPT1, TRAT1, TSC22D3, TSHZ2, TSPYL2, TTC39C, TUBB4B, TXK, UBA52, UGP2, USP3, USP36, VDAC1, WDR74, YIPF5, YPEL5, YWHAZ, ZAP70, ZC3HAV1, ZFP36, ZFP36L2, ZNF331, ZNF831

Column: 12967_2022_3424_MOESM4_ESM.xlsx-3-gene
Caption: (Fig. 1B). Significantly differentially expressed genes in each cluster are shown in Additional file **4**  Additional file 4. Table S2. List of signature genes expressed in cell clusters
Genes (162): AANAT, ACSL1, ACTG1, ALDOA, APLP1, AQP3, ARFGEF3, ASGR1, ATP1B1, ATP6AP1, BAMBI, BCAM, BEX1, BEX2, BEX3, BTG2, C12orf75, CALD1, CALM2, CALR, CD24, CD9, CDHR3, CDHR5, CEBPD, CES1, CHCHD2, CHGA, CHGB, CKB, CLU, CMTM8, COL22A1, COMTD1, CPE, CRY2, CRYGD, CYSTM1, DAP, DDX5, DEPP1, DIRAS3, DSP, DST, DSTN, EGR1, EGR4, EID1, ELAPOR1, EPCAM, ERRFI1, FABP5, FKBP2, FOSB, FXYD2, GABARAPL2, GADD45B, GAPDH, GAST, GHRH, GHRL, GPX3, H2AJ, HAP1, HNRNPL, HSP90AB1, HSP90B1, HSPA5, HSPB1, HSPB6, IER3, IFI6, IRS2, JCHAIN, KLF10, KLK11, KRT18, KRT8, LDLR, LGALS3BP, LMNA, LRRFIP1, MAFF, MBOAT4, MDH1, MIF, MS4A8, MSMB, MT-ATP8, MT-ND5, MT1E, MT1F, MT1G, MT1M, NAA20, NEDD9, NENF, NFKBIA, NNMT, NPDC1, P4HTM, PAM, PCSK1, PCSK1N, PCSK2, PDE4DIP, PDK4, PEBP1, PEMT, PERP, PHGR1, PKIB, PKM, PLPP5, PPIB, PRDX2, PTMS, QDPR, RBP4, RHOB, RHOBTB3, RPL3, SCG2, SCG3, SCG5, SCGN, SDF2L1, SEC11C, SELENOM, SELENOP, SELENOT, SELENOW, SEM1, SERPINA1, SERPINB6, SEZ6L2, SKP1, SLC25A4, SMOC1, SNAP25, SPINT2, SQSTM1, SSR4, STMN1, SVIP, TENT5A, TIMP1, TM4SF4, TM4SF5, TMEM176A, TMEM176B, TMEM59, TP53INP1, TTR, TUBA1A, UBB, UCHL1, UGDH, USH1C, VTN, YWHAE, ZFAND5

Column: 12967_2022_3424_MOESM4_ESM.xlsx-4-gene
Caption: (Fig. 1B). Significantly differentially expressed genes in each cluster are shown in Additional file **4**  Additional file 4. Table S2. List of signature genes expressed in cell clusters
Genes (774): A2M, A4GALT, ABCD4, ABI3, ABL2, ACKR1, ACTG1, ACTN1, ACTN4, ACVRL1, ADAM15, ADAMTS1, ADAMTS4, ADAMTS9, ADCY4, ADD1, ADGRF5, ADGRG1, ADGRL4, ADIRF, ADM5, AFF1, AHNAK, AHR, AKAP12, ANKRD28, ANXA2, ANXA5, AOPEP, AP2M1, APOLD1, APP, APPL1, AQP1, ARGLU1, ARHGAP23, ARHGAP29, ARHGAP31, ARHGEF12, ARHGEF15, ARL2, ARPC5L, ASAP1, ASPH, ASS1, ATF3, ATF4, ATN1, ATOX1, ATP1A1, ATP1B3, ATP5PF, ATP8B1, BACE2, BAG3, BAIAP2, BANF1, BCAM, BCAP29, BCAP31, BCAR1, BCL2L1, BCL3, BCR, BEX3, BHLHE40, BMPR2, BST2, C1orf54, C5orf24, C7, CALCRL, CALD1, CALU, CAMTA1, CAPNS1, CAPZA2, CARHSP1, CAV1, CAV2, CAVIN1, CAVIN2, CAVIN3, CCDC124, CCDC50, CCDC85B, CCL14, CCL2, CCN1, CCN2, CCNL1, CCT6A, CD151, CD200, CD320, CD34, CD36, CD40, CD59, CD63, CD81, CD9, CD93, CD99, CDC37, CDC42BPA, CDC42EP1, CDC42EP3, CDC50A, CDH5, CDK17, CDK4, CDKN1A, CEBPD, CEP68, CFH, CFI, CHMP5, CHSY1, CLDN5, CLEC14A, CLEC3B, CLIC1, CLIC2, CLIC4, CLTA, CMIP, CNKSR3, CNN3, CNRIP1, CNTNAP3B, COL15A1, COL18A1, COL4A1, COL4A2, COX17, COX7A1, CPNE8, CRIM1, CRIP2, CRK, CRTAP, CRYBG3, CSNK1A1, CSRP1, CTNNA1, CTNNAL1, CTNNB1, CTNND1, CTTN, CTTNBP2NL, CXCL12, CXCL2, CYB5A, CYB5R3, CYFIP1, CYTH2, CYYR1, DAB2, DAD1, DBN1, DDAH2, DDX21, DDX3X, DIPK2B, DLC1, DNAJA1, DNAJB4, DOCK9, DPYSL2, DPYSL3, DSTN, DUSP23, DUSP6, DYNC1LI2, DYNLL1, DYNLRB1, EBPL, ECE1, ECSCR, EFNA1, EFNB2, EGFL7, EGR1, EHD2, EHD4, EI24, EIF3I, EIF4G1, EIF4G2, EIF5B, ELK3, ELMO1, ELOC, EMCN, EMP1, EMP2, ENG, ENPP2, ENTPD1, ENY2, EPAS1, EPHB4, EPHX1, EPN1, EPS8, ERG, ERH, ESAM, ESF1, ETS2, EVA1C, F2R, FABP4, FABP5, FAM107A, FAM167B, FAM171A1, FAM241A, FBLN2, FCGRT, FDPS, FERMT2, FEZ2, FGD5, FIS1, FKBP10, FKBP1A, FKBP9, FLNB, FLOT1, FLT1, FLYWCH2, FN1, FNBP1L, FNIP2, FOS, FOSB, FOSL1, FOSL2, FRMD4B, FRY, FRYL, FSCN1, FSTL1, FURIN, FZD4, FZD6, GADD45B, GALNT18, GAPDH, GARRE1, GAS6, GASK1B, GIMAP6, GIMAP7, GINM1, GJA1, GLUL, GNAI2, GNAQ, GNAS, GNB1, GNG10, GNG11, GNG5, GRAMD1A, GSN, GTF2A2, GUK1, HAPLN3, HBEGF, HDAC7, HDGFL3, HEG1, HERC2, HES1, HIF1A, HIP1, HIPK3, HLA-DRB1, HMGN3, HNRNPAB, HNRNPD, HSBP1, HSD17B12, HSP90AB1, HSPA12B, HSPA1A, HSPA1B, HSPB1, HSPG2, HTRA1, HYAL2, ICAM1, ICAM2, ID1, ID3, IER2, IER3, IFI16, IFI27, IFI44L, IFI6, IFITM1, IFITM3, IGFBP2, IGFBP4, IGFBP7, IKBIP, IL1R1, IL33, IL3RA, IL6ST, INPP1, INSIG1, INSR, IPO11, ISG15, ITGA5, ITGA6, ITGAV, ITGB1, ITGB4, ITM2A, ITM2B, ITPKC, ITPRID2, ITPRIP, JAG1, JAM2, JMJD1C, JUNB, JUND, KANK3, KBTBD2, KCTD12, KDELR1, KDELR2, KLF10, KLF2, KLF4, KLF7, KLF9, KTN1, LAMA5, LAMB1, LAMB2, LAMC1, LAP3, LAPTM4A, LDB2, LDLR, LEPR, LEPROT, LGALS3, LHFPL6, LIFR, LIMA1, LIMCH1, LIMS2, LMCD1, LMNA, LPAR6, LPCAT4, LRCH1, LRRC32, LRRC8A, LRRFIP2, LSM2, LTBP3, LTBR, LUZP1, MACF1, MAFF, MAGI1, MALL, MAP1B, MAP1LC3A, MAP1LC3B, MAP3K11, MAP4, MAPK3, MARCKS, MARCKSL1, MAST4, MBNL2, MCAM, MCRIP1, MCTP1, MDK, MED13L, MEF2A, MEF2C, MEOX1, METAP2, MGLL, MGMT, MGP, MGST2, MGST3, MIDN, MIF, MLEC, MMP2, MMRN1, MMRN2, MOB2, MPV17, MPZL2, MRFAP1, MRPL32, MRPL33, MRPL51, MRPS21, MRTFB, MSN, MT-ND2, MT-ND4, MT2A, MTCH1, MTLN, MTUS1, MYC, MYCT1, MYH9, MYL12A, MYL12B, MYL6, MYL9, MYO1C, MYO1E, MYOF, NAA10, NAA38, NASP, NBDY, NBL1, NCKAP1, NCOA7, NDRG1, NDUFA12, NDUFC1, NECTIN2, NEDD8, NEDD9, NES, NFAT5, NFE2L1, NFIA, NFIB, NFIC, NHERF2, NME2, NNMT, NOP10, NOS3, NOSTRIN, NOTCH4, NPC2, NPDC1, NQO1, NR2F2, NR4A1, NRN1, NRP1, NRP2, NUAK1, NUCB1, NUCKS1, NUDT14, NUTF2, OLFM1, OSMR, PALM2AKAP2, PALMD, PARVB, PCDH17, PDK4, PDLIM1, PDLIM4, PDLIM5, PDLIM7, PEA15, PECAM1, PEF1, PFDN2, PGRMC1, PHACTR2, PHACTR4, PHLDA1, PHLDB1, PICALM, PIEZO1, PIK3C2A, PIK3R3, PIM3, PITPNB, PKIG, PKP4, PLAAT3, PLCB1, PLEC, PLEKHG1, PLK2, PLPP1, PLPP3, PLS3, PLSCR1, PLVAP, PLXNA2, PLXND1, PML, PMP22, PNP, PODXL, POLE4, POLR2L, POMP, POSTN, PPA1, PPFIBP1, PPIA, PPIC, PPM1D, PPP1R15A, PRCP, PRDX1, PRDX4, PRDX6, PREX2, PRMT1, PROS1, PRSS23, PRXL2A, PSMB5, PSMD12, PTK2, PTMA, PTMS, PTP4A3, PTPN12, PTPN14, PTPRB, PTPRG, PTPRK, PTPRM, PTTG1IP, PXN, QKI, RAB11A, RAB13, RAB6A, RABAC1, RAC1, RAI14, RALB, RALGAPA2, RAMP2, RAMP3, RAPGEF3, RAPGEF5, RASA4, RASAL2, RASIP1, RBKS, RBMS2, RBP7, RBPMS, RCAN1, RCN1, RDX, RELL1, REXO2, RFK, RGCC, RGL2, RHEB, RHOA, RHOC, RHOJ, RIPOR1, RNASE1, RNF145, RNF7, RNH1, ROBO4, ROCK2, RPGR, RPS4Y1, RPS6KA2, RRBP1, RRP12, RSU1, RTL8A, RTL8C, S100A10, S100A13, S100A16, S1PR1, SASH1, SBNO2, SCARB2, SDCBP, SEC11A, SEC14L1, SELENON, SELENOP, SELENOW, SELP, SEM1, SEMA6A, SERBP1, SERF2, SERINC3, SERPINB6, SERPINE1, SERPING1, SERPINH1, SERTAD1, SET, SGK1, SH3BGRL2, SH3BP5, SHANK3, SHC1, SHISA5, SHROOM4, SLC25A25, SLC29A1, SLC2A3, SLC38A2, SLC39A1, SLC3A2, SLCO2A1, SLK, SNAI1, SNCG, SNRK, SNRPD1, SNRPF, SNTB2, SNX3, SOCS2, SOCS3, SORBS3, SOX17, SOX18, SOX4, SOX7, SPAG9, SPARC, SPARCL1, SPRY1, SPTAN1, SPTBN1, SPTLC2, SRI, SRP14, SRSF4, STAB1, STING1, STOM, STX12, SULF2, SUN1, SVIL, SWAP70, SYNCRIP, SYNE2, SYNJ2, SYNPO, SYPL1, TACC1, TAGLN2, TAMALIN, TAX1BP3, TCEAL4, TCEAL9, TCF4, TCIM, TCN2, TEAD4, TEK, TFPI, TGFBR2, TGFBR3, TGM2, THBD, THSD7A, TIE1, TIMP1, TIMP2, TIMP3, TINAGL1, TJP1, TM4SF1, TM4SF18, TM9SF2, TMBIM1, TMEM109, TMEM14A, TMEM14C, TMEM165, TMEM204, TMEM219, TMEM255B, TMEM35B, TMEM47, TMEM70, TMEM88, TMOD3, TMSB10, TMTC1, TNFAIP1, TNFRSF10B, TNFRSF10D, TNFRSF1A, TNFSF10, TNS2, TOMM5, TPM1, TPM3, TPM4, TRIB1, TRIM47, TRIOBP, TSC22D1, TSC22D2, TSHZ2, TSPAN13, TSPAN14, TSPAN4, TSPAN7, TUBA1B, TUBB, TUBB4B, TUBB6, TXN, UACA, UGCG, UPP1, UTRN, VAMP3, VAMP5, VAPA, VAT1, VCL, VGLL4, VIM, VWA1, VWF, WARS1, WASF2, WASL, WDR83OS, WSB1, WWTR1, XAF1, YBX3, YES1, YPEL2, YWHAE, YWHAG, YWHAH, ZBTB20, ZEB1, ZFP36, ZFP36L1, ZFYVE21, ZNF385D, ZNF593, ZNHIT1, ZYX

Column: 12967_2022_3424_MOESM4_ESM.xlsx-5-gene
Caption: (Fig. 1B). Significantly differentially expressed genes in each cluster are shown in Additional file **4**  Additional file 4. Table S2. List of signature genes expressed in cell clusters
Genes (193): ABTB1, ACTB, ACTN4, ACTR2, ACTR3, ADGRE5, ADIPOR1, AIF1, AKNA, ALDOA, ALOX5AP, ANP32A, ANXA11, AQP9, ARHGAP45, ATP5F1E, ATP5MJ, ATP6V0C, ATP6V0E1, B2M, BASP1, BAZ1A, BCL2A1, BLOC1S1, BRK1, C5AR1, CALM3, CAPZA1, CAPZA2, CCNL1, CD37, CD53, CDA, CEBPB, CHURC1, CKLF, CLEC2B, CMTM2, CMTM6, CNN2, CNPY3, CSF3R, CSTB, CTSS, CXCL8, CXCR2, DAZAP2, DBNL, DDX17, DDX3X, DOCK8, DUSP1, FCER1G, FCGR3B, FKBP5, FOS, FPR1, FTH1, FTL, G0S2, GABARAP, GCA, GLIPR1, GNB2, GRB2, GRINA, H3-3A, H3-3B, HBB, HIF1A, ICAM3, IFITM1, IFITM2, IFITM3, IFRD1, ISG20, ITGB2, ITM2B, JAK1, KDM6B, KLF3, LAMTOR4, LAMTOR5, LRRFIP1, LST1, MAP1LC3B, MBP, METTL9, MIDN, MLF2, MMP24OS, MNDA, MOB1A, MSN, MTPN, MXD1, MYH9, MYL12B, MYL6, NAMPT, NAPA, NCF1, NDUFA1, NDUFB1, NEDD8, NFE2L2, NFKBIA, NHERF1, NIPBL, OAZ1, OST4, OSTF1, PAIP2, PAK2, PCBP1, PDE4B, PGLS, PLP2, PPP1CA, PPP1R12A, PPP4C, PPT1, PRDX5, PRKAR1A, PSMB3, PSMB8, PSME1, PTGS2, PTP4A2, RAB2A, RAB7A, RAP1A, RBMS1, RGS2, RHOA, RILPL2, RIPOR2, RNF213, ROCK1, S100A11, S100A12, S100A4, S100A6, S100A8, S100A9, SAMSN1, SAT1, SCAF11, SEC62, SELL, SERINC3, SERPINA1, SH3BGRL3, SH3KBP1, SHISA5, SLC25A37, SLC2A3, SMIM26, SNX6, SOD2, SPI1, SRGN, SSH2, SSU72, STK17A, STK17B, SUPT4H1, SYF2, TAF7, TAGAP, TALDO1, TAPBP, TGFB1, TMBIM6, TMEM50A, TMEM59, TMX4, TNFRSF1B, TPM3, TPR, TRAPPC1, TRIM22, TXN, TYROBP, UBE2D3, UBL5, UQCR11, USP15, VAMP2, WAS, WIPF1, XRN2, ZC3HAV1

Column: 12967_2022_3424_MOESM4_ESM.xlsx-6-gene
Caption: (Fig. 1B). Significantly differentially expressed genes in each cluster are shown in Additional file **4**  Additional file 4. Table S2. List of signature genes expressed in cell clusters
Genes (48): ARSA, CD27, CD38, CRELD2, DERL3, ERLEC1, FCRL5, FKBP11, FKBP2, HDLBP, HERPUD1, HM13, HSP90B1, IGLL5, ITM2C, JCHAIN, KDELR1, KDELR2, LMAN1, LMAN2, MANF, MYDGF, MZB1, PDIA4, PDIA6, PLPP5, POU2AF1, PPIB, PRDX4, RPN2, RRBP1, SDC1, SDF2L1, SEC11C, SEC61A1, SELENOS, SPCS1, SPCS2, SPCS3, SRPRB, SSR3, SSR4, TNFRSF17, TXNDC11, TXNDC15, TXNDC5, UBE2J1, XBP1

Column: 12967_2022_3424_MOESM4_ESM.xlsx-7-gene
Caption: (Fig. 1B). Significantly differentially expressed genes in each cluster are shown in Additional file **4**  Additional file 4. Table S2. List of signature genes expressed in cell clusters
Genes (369): AAK1, ABHD17A, ABI3, ACTB, ACTN4, ACTR3, ADAM8, ADD3, ADGRE5, ADGRG1, ADRB2, AHNAK, AKNA, ANXA6, APBB1IP, APMAP, APOBEC3G, APOL6, APRT, ARF6, ARHGAP25, ARHGAP30, ARHGDIB, ARHGEF1, ARHGEF3, ARL4C, ARL6IP5, ARPC2, ARPC5L, ARRB2, ATP2B4, B2M, BATF, BIN1, BIN2, BSG, BTN3A2, BUB3, C11orf21, C12orf57, C12orf75, C1orf21, C9orf78, CALHM2, CALM1, CAP1, CAPN2, CAPZB, CASP1, CASP8, CCDC85B, CCDC88C, CCL4, CCL5, CCND3, CCNDBP1, CD2, CD247, CD300A, CD320, CD3D, CD3E, CD3G, CD47, CD48, CD5, CD52, CD53, CD6, CD8A, CD8B, CD99, CDC25B, CDC42EP3, CDK2AP2, CEP78, CFL1, CHST12, CIB1, CISD3, CLEC2B, CLEC2D, CLIC1, CLIC3, CMC1, CMTM3, CORO1A, CRBN, CRIP1, CSK, CST7, CTDSP1, CTSC, CTSW, CX3CR1, CYB561D2, CYFIP2, CYRIB, CYTH1, CYTH4, DCTN2, DEF6, DENND2D, DERL1, DGKZ, DGUOK, DHRS7, DIAPH1, DIP2A, DNAJB14, DOK2, DRAP1, DUSP2, EEF1D, EFHD2, EMB, EMP3, EVL, F2R, FBXW5, FCGR3A, FCRL6, FGFBP2, FGR, FKBP11, FLNA, FLOT2, FMNL1, FNTA, FRG1, FYN, GBP5, GIMAP1, GIMAP4, GIMAP7, GNG2, GNLY, GOLGA7, GPR65, GPSM3, GSTK1, GTF3A, GUK1, GZMA, GZMB, GZMH, GZMM, HCST, HERPUD2, HLA-A, HLA-B, HLA-C, HLA-E, HLA-F, HMGN3, HMGN4, HMOX2, HOPX, HSPA8, ID2, IDH2, IFITM1, IKZF1, IKZF3, IL10RA, IL2RG, IL32, ITGA4, ITGAL, ITGB1, ITGB2, ITGB7, ITM2A, KCNAB2, KLF2, KLRB1, KLRC3, KLRD1, KLRG1, LAG3, LAIR2, LAT, LBH, LCK, LCP2, LGALS1, LIMD2, LIME1, LITAF, LPCAT1, LSM8, LSP1, LY6E, LYAR, MAT2B, MATK, MAX, MBP, MEAF6, MIEN1, MRFAP1L1, MRPL10, MRPS6, MSN, MYBL1, MYL12A, MYL12B, MYO1F, MYO1G, MZT2B, NCBP2AS2, NCKAP1L, NCOR2, NDUFB10, NDUFB7, NEDD8, NFATC2, NFATC3, NHERF1, NKG7, NUB1, OPTN, ORAI1, OSTF1, P2RY8, PAXX, PCBP1, PDIA3, PDLIM2, PFN1, PGAM1, PHF11, PIM1, PLAAT4, PLEK, PLEKHF1, PLEKHJ1, PPDPF, PPIA, PPP1CA, PPP1R18, PPP2R5C, PPP3CC, PRDM1, PRF1, PRKCH, PRMT2, PRR13, PRSS23, PSMB10, PSMB8, PSMB9, PSME1, PSTPIP1, PTGER2, PTP4A2, PTPN4, PTPN6, PTPN7, PTPRC, PTPRCAP, PXN, PYHIN1, PYURF, RAB1B, RAB27A, RAB29, RAB37, RAC2, RALY, RAP1B, RASA3, RASAL3, RASSF1, RBCK1, RBL2, RHOF, RNF126, RNF166, RNF167, RNF213, RPL14, RPL17, RPL23A, RPL26, RPL36A, RPL36AL, RPS10, RPS27, RPS29, RPS3, RPS4X, RPS6KA1, RUNX3, S100A10, S100A4, S1PR1, S1PR4, S1PR5, SAMD3, SASH3, SCAMP2, SCML4, SCP2, SELPLG, SF3A2, SH2D1A, SH2D2A, SH3BGRL3, SH3BP1, SHISA5, SIT1, SKAP1, SLC75A1, SLFN5, SPN, SPON2, SPSB3, SRP9, SRPK2, SSBP4, SSR2, STING1, STK10, STK38, STOM, STUB1, SUB1, SUN2, SYNE1, SYNE2, SYTL1, TADA3, TAP1, TBC1D10C, TBCB, TBCC, TBX21, TC2N, TERF2IP, TES, TGFB1, TGFBR3, THEMIS, TLE5, TMC6, TMEM160, TMSB10, TMSB4X, TNFRSF14, TOMM7, TPM3, TPST2, TRAF3IP3, TRIR, TSC22D4, TSEN54, TTC38, TUBA4A, TXNIP, UBE2L6, UCP2, VAMP2, WDR1, WIPF1, YWHAQ, ZAP70, ZBTB38, ZEB2

Column: 12967_2022_3424_MOESM4_ESM.xlsx-8-gene
Caption: (Fig. 1B). Significantly differentially expressed genes in each cluster are shown in Additional file **4**  Additional file 4. Table S2. List of signature genes expressed in cell clusters
Genes (113): ACTB, ACTG1, ACTR3, AIF1, AKR1A1, ALDH2, ANXA2, ANXA5, AP2S1, APOC1, APOE, ARPC2, ARPC3, ARPC5, ATOX1, ATP5F1E, C1QA, C1QB, C1QC, C1orf162, CAPG, CAT, CD63, CD68, CD74, CFL1, COTL1, CPVL, CST3, CTSB, CTSC, CTSH, CTSS, CXCL16, CYBB, ENO1, FCER1G, FCGRT, FGL2, FTH1, FTL, GABARAP, GAPDH, GDI2, GLUL, GPX4, GRN, GSN, GSTP1, HCLS1, HLA-DMA, HLA-DMB, HLA-DPA1, HLA-DPB1, HLA-DQA1, HLA-DQA2, HLA-DQB1, HLA-DRA, HLA-DRB1, HLA-DRB5, IL18, LAMTOR2, LAP3, LGALS1, LGALS2, LGALS3, LGALS9, LSP1, LST1, LY86, LYZ, MACROH2A1, MFSD1, MS4A6A, MS4A7, MYL6, NCOA4, NME2, NPC2, OAZ1, PFN1, PLSCR1, PPA1, PPIA, PPT1, PSAP, PTMS, PYCARD, RAB31, RAC1, RGS10, RHOA, RNASE6, S100A11, S100B, SAMHD1, SELENOP, SERF2, SERPINF1, SLC25A5, SNX3, SPI1, TMSB10, TMSB4X, TUBA1B, TUBB, TYMP, TYROBP, VAMP8, VIM, YBX1, YWHAH, ZYX

Column: 12967_2022_3424_MOESM4_ESM.xlsx-9-gene
Caption: (Fig. 1B). Significantly differentially expressed genes in each cluster are shown in Additional file **4**  Additional file 4. Table S2. List of signature genes expressed in cell clusters
Genes (830): ABHD2, ABHD5, ABRACL, ACAP2, ACSL1, ACSL3, ACSL4, ACTB, ACTR2, ACTR3, ADA2, ADAM10, ADAM17, ADAR, ADGRE2, ADIPOR1, AFTPH, AGFG1, AGTPBP1, AGTRAP, AHNAK, AHR, AIF1, AKAP13, AKIRIN2, ALDH2, ALDOA, ALOX5, ALOX5AP, ANKRD28, ANO6, ANPEP, ANXA1, ANXA2, ANXA5, AP1S2, AP2S1, APBB1IP, APLP2, APOL6, AQP9, AREG, ARHGAP24, ARHGAP26, ARHGEF40, ARID1A, ARL4A, ARL8B, ARLN, ARPC1B, ARPC2, ARPC3, ARPC4, ARPC5, ARRB2, ASAH1, ASAP1, ASGR1, ASPH, ATF3, ATG16L2, ATG3, ATOX1, ATP11A, ATP13A3, ATP5F1E, ATP5MC2, ATP5ME, ATP5MF, ATP5MJ, ATP5PB, ATP5PO, ATP6V0B, ATP6V0C, ATP6V0D1, ATP6V0E1, ATP6V1A, ATP6V1B2, ATP6V1E1, ATP6V1G1, AZI2, BACH1, BASP1, BAZ1A, BAZ2B, BCL2A1, BCL6, BEST1, BICD2, BLOC1S1, BLOC1S6, BLVRA, BLVRB, BNIP2, BNIP3L, BOD1L1, BRI3, BRK1, BST1, C19orf38, C1orf162, C5AR1, CAB39, CAP1, CAPG, CAPNS1, CAPZA2, CARD16, CARS2, CASP1, CASP4, CAST, CAT, CBX3, CCDC69, CCDC88A, CCL3, CCNL1, CCNY, CCPG1, CCR1, CD14, CD163, CD1D, CD300E, CD302, CD33, CD36, CD44, CD68, CD93, CDA, CDC42, CDC42EP3, CDC42SE1, CEBPB, CEBPD, CELF1, CELF2, CERT1, CFD, CFLAR, CFP, CHP1, CHST15, CIAO2A, CIMAP1B, CKAP4, CKLF, CLEC12A, CLEC4A, CLEC4D, CLEC4E, CLEC7A, CLIC1, CLIP1, CLTA, CLTC, CMIP, CMTM6, CNIH4, CNPY3, CNTRL, COA6, COTL1, COX17, COX6B1, CPD, CPPED1, CPVL, CR1, CREB5, CREG1, CRISPLD2, CRTAP, CSF3R, CSGALNACT2, CSNK1A1, CSNK2B, CST3, CSTA, CTDSP1, CTNNA1, CTSA, CTSB, CTSD, CTSH, CTSS, CTSZ, CUX1, CXCL2, CXCL8, CYB5R4, CYBA, CYBB, CYP1B1, CYRIB, DAPP1, DDX17, DDX21, DDX60L, DEK, DENND10, DIAPH2, DICER1, DMXL2, DNAJC15, DOCK11, DOCK2, DOCK5, DOCK8, DOK2, DOK3, DPH3, DPYD, DTX3L, DUSP1, DUSP6, DYNLL1, DYNLT1, DYSF, E2F3, EAF1, EFHD2, EHBP1L1, EIF2S2, EIF3A, EIF3M, EIF4E2, EIF4EBP2, ELOB, EMILIN2, ENO1, ENTPD1, EP300, EPSTI1, EREG, ERICH1, ETS2, EVI2A, EVI2B, FAM111A, FAM120A, FAR1, FBXL5, FCAR, FCER1G, FCGR1A, FCGR2A, FCGRT, FCN1, FERMT3, FES, FEZ2, FGD4, FGL2, FGR, FKBP1A, FKBP5, FLII, FLNA, FMNL1, FNDC3B, FOS, FOSB, FOXN2, FOXO3, FPR1, FPR2, FTH1, FTL, FYB1, G0S2, G6PD, GAA, GABARAP, GAPDH, GAPT, GAS7, GASK1B, GBP1, GBP2, GCA, GDI2, GIMAP1, GIMAP2, GIMAP4, GK, GLIPR1, GLIPR2, GLRX, GLTP, GLUL, GMFG, GNAI2, GNAQ, GNB1, GNB2, GNG10, GNG5, GNS, GPCPD1, GRB2, GRINA, GRK2, GRK3, GRN, GSAP, GSK3B, GSTO1, GSTP1, GYG1, H3-3A, HACD4, HAPSTR1, HBB, HBEGF, HCK, HCLS1, HEBP1, HEBP2, HECA, HIPK1, HIPK2, HIPK3, HK1, HK2, HK3, HLX, HMGB2, HNMT, HNRNPU, HOOK3, HRH2, HSBP1, HSD17B11, IER2, IFI16, IFI30, IFITM3, IFNGR1, IFNGR2, IGF2R, IGSF6, IL13RA1, IL17RA, IL1B, IL1R2, IL6R, IQGAP1, IRAK3, IRF1, IRS2, ITGAE, ITGAM, ITGAX, ITGB2, ITPR2, ITPRID2, IVNS1ABP, JAK2, JAML, JARID2, JDP2, JMJD1C, JUND, KCNE3, KCTD12, KIAA0930, KLF4, KLF6, KMT2C, KYNU, LACTB, LAMP2, LAMTOR1, LAMTOR4, LAP3, LAT2, LBR, LCP1, LCP2, LEPROT, LGALS1, LGALS2, LGALS3, LGALS9, LILRA1, LILRA2, LILRA5, LILRA6, LILRB1, LILRB2, LILRB3, LIMS1, LPGAT1, LRP1, LRRC25, LRRFIP2, LRRK2, LSM6, LST1, LTA4H, LTB4R, LTBR, LY86, LY96, LYN, LYPLA1, LYST, LYZ, MACROH2A1, MAFB, MANBA, MAP1LC3B, MAP3K1, MAP3K2, MAP3K3, MAP4K4, MAPK14, MAPKAPK3, MBD2, MBOAT7, MCEMP1, MCL1, MCTP1, MDM2, ME2, MED13L, MEF2A, MEF2C, MEGF9, METTL9, MFSD1, MGAT1, MGST1, MICOS10, MICU1, MID1IP1, MIIP, MIS18BP1, MLX, MNDA, MOB1A, MOB3A, MOSPD2, MPEG1, MPP1, MRPL23, MRPL33, MRPL52, MS4A6A, MSL3, MSN, MSRB1, MT-CO1, MT-ND1, MT-ND2, MT-ND4, MTHFR, MTIF3, MTMR3, MTPN, MX1, MX2, MXD1, MYD88, MYL6, MYO1F, MYO5A, MYO9B, NABP1, NACC2, NADK, NAIP, NAMPT, NAPRT, NBPF10, NBPF14, NBPF19, NBPF26, NCF1, NCF2, NCF4, NCOA4, NDUFA11, NDUFA3, NDUFB1, NDUFB3, NDUFB5, NDUFB9, NDUFC2, NFAM1, NFE2, NFIL3, NFKBIA, NFKBIZ, NICOL1, NIN, NLRC5, NLRP3, NMI, NOP10, NOTCH2, NPC2, NPL, NPTN, NRDC, NUDT16, NUFIP2, NUMB, NUP214, OAZ1, OGFR, OGFRL1, OSBPL8, OSCAR, OSTF1, OTUD1, OTULINL, OXSR1, P2RY13, PADI4, PAG1, PAK1, PAK2, PARP14, PARP9, PARVG, PBRM1, PCBP1, PCNX1, PECAM1, PELI1, PER1, PET100, PGAM1, PGD, PGLS, PHACTR1, PHC2, PHF11, PHF20L1, PICALM, PIK3AP1, PIK3CD, PIK3R5, PILRA, PJA2, PKM, PLAUR, PLBD1, PLEC, PLEK, PLEKHB2, PLIN2, PLSCR1, PLXDC2, PLXNC1, POLE4, POMP, POU2F2, PPP1R15B, PPP1R18, PPT1, PRAM1, PRDX3, PRELID1, PREX1, PRKAG2, PRKAR1A, PRKCB, PRKCD, PRR13, PSAP, PSMA1, PSMA4, PSMB10, PSMB8, PSMB9, PSTPIP1, PSTPIP2, PTAFR, PTEN, PTGER2, PTP4A2, PTPN12, PTPN6, PTPRE, PTTG1IP, PXK, PYCARD, PYGL, QKI, QPCT, QSOX1, RAB10, RAB11FIP1, RAB20, RAB24, RAB27A, RAB31, RAB3D, RAB5IF, RAB8B, RAC1, RALB, RAP1A, RASGRP4, RASSF2, RASSF3, RASSF4, RB1, RB1CC1, RBIS, RBKS, RBM47, RBMS1, RBP7, RGS18, RGS19, RGS2, RHOA, RHOG, RHOQ, RILPL2, RIN3, RIPK2, RIPOR2, RNASE2, RNASE6, RNASEK, RNF13, RNF130, RNF144B, RNF149, RNF213, RNF7, RNPEPL1, ROCK1, RPS4Y1, RRP12, RTN3, RTN4, RUNX1, RXRA, S100A10, S100A11, S100A12, S100A4, S100A6, S100A8, S100A9, SAMHD1, SAMSN1, SAP30, SAT1, SCIMP, SCNM1, SCPEP1, SDCBP, SEC11A, SELL, SERF2, SERP1, SERPINA1, SERPINB1, SETX, SFT2D1, SGK1, SGMS2, SH3BGRL, SH3BGRL3, SH3BP2, SH3BP5, SH3GLB1, SH3KBP1, SHKBP1, SHOC2, SHTN1, SIRPA, SKAP2, SLA, SLC11A1, SLC16A3, SLC25A37, SLC31A2, SLC36A4, SLC38A2, SLC43A2, SLC6A6, SLC7A7, SLC8A1, SMAP2, SMCO4, SNX10, SNX27, SNX3, SNX6, SOCS3, SOD2, SORT1, SP110, SPG21, SPI1, SPTLC2, SQOR, SRGAP2, SRGAP2B, SRGAP2C, SRGN, SSH2, STAB1, STAT1, STAT2, STAT6, STK17B, STK38, STMP1, STX10, STX11, STX7, STXBP2, SULF2, SULT1A1, SYK, TALDO1, TAOK1, TAOK3, TASOR, TBC1D1, TBCA, TBXAS1, TCIRG1, TET2, TFEC, TGFBI, TGOLN2, THBS1, THEMIS2, THOC7, TIMM8B, TIMP2, TKT, TLE4, TLN1, TLR2, TLR4, TM9SF2, TMBIM4, TMEM154, TMEM167A, TMEM170B, TMEM219, TMEM33, TMPO, TMSB10, TMT1A, TNFAIP2, TNFAIP3, TNFRSF1A, TNFRSF1B, TNFSF10, TNFSF13, TNFSF13B, TOM1, TPM3, TPP1, TRA2B, TRAPPC1, TRAPPC5, TREM1, TRIB1, TRIM22, TRIP12, TRMT1, TSPAN14, TSPO, TUT7, TXNDC17, TYMP, TYROBP, UBE2D1, UBE2F, UBE2J1, UBE2L6, UBE2R2, UBR4, UBXN11, UPP1, UQCR11, USP15, USP3, USP7, VAMP5, VAMP8, VAPA, VASP, VCAN, VCL, VIM, VMA21, VMP1, VNN2, VPS35, VSIR, WAC, WARS1, WAS, WASF2, WASHC2C, WASHC4, WDR26, WSB1, XAF1, XRN2, YWHAB, YY1, ZBED11, ZBTB16, ZDHHC20, ZDHHC7, ZEB2, ZFAND5, ZNF106, ZNF281, ZNF385A, ZNF524, ZNF706, ZYX

Column: 12967_2022_3424_MOESM4_ESM.xlsx-10-gene
Caption: (Fig. 1B). Significantly differentially expressed genes in each cluster are shown in Additional file **4**  Additional file 4. Table S2. List of signature genes expressed in cell clusters
Genes (257): AAK1, ABLIM1, ACAP1, ACTN1, ADD3, ALKBH7, ANP32B, APBA2, APEX1, APRT, ARHGAP45, ARMH1, ATM, ATP6V0E2, BCL11B, BIN1, BIN2, BTF3, C12orf57, C1QBP, CAMK4, CARS1, CCDC57, CCND3, CCR7, CD2, CD27, CD3D, CD3E, CD3G, CD48, CD5, CD6, CD7, CD8A, CD8B, CDC25B, CDC42SE2, CLEC2D, CNN2, COMMD6, CORO1A, COX4I1, COX7C, CRLF3, DENND2D, DGKA, DIP2A, EEF1A1, EEF1B2, EEF1D, EEF1G, EEF2, EIF2D, EIF2S3, EIF3E, EIF3F, EIF3H, EIF3L, EIF4B, ESYT1, EVL, FAU, FBL, FBXO32, FCMR, FLT3LG, FOXP1, FXYD5, FYB1, GIMAP1, GIMAP4, GIMAP7, GPSM3, GRAMD1A, GSTK1, GYPC, GZMM, HCST, HINT1, HNRNPA1, IFITM1, IKZF1, IL32, IL7R, IMP3, IMPDH2, ITK, KLF2, LAGE3, LAT, LBH, LCK, LDHB, LDLRAP1, LEF1, LEPROTL1, LIMD2, LIME1, LSM5, LTB, MAL, MAT2B, MCUB, MGAT4A, MYC, MYL12A, NACA, NCOR2, NDFIP1, NELL2, NIPAL3, NOP53, NOSIP, NPM1, NSA2, NT5E, NUCB2, OCIAD2, ORMDL3, OXNAD1, PA2G4, PABPC1, PASK, PCBP1, PCED1B, PDCD2, PDCD4, PDE3B, PIK3IP1, PIM1, PLAAT4, PNISR, PRKCH, PRMT2, PSIP1, PTPRCAP, RAC2, RACK1, RASGRP2, RBL2, RCAN3, RGS10, RIC3, RPL10, RPL10A, RPL11, RPL12, RPL13, RPL13A, RPL14, RPL15, RPL17, RPL18, RPL18A, RPL19, RPL21, RPL22, RPL23A, RPL24, RPL26, RPL27, RPL27A, RPL28, RPL29, RPL3, RPL30, RPL31, RPL32, RPL34, RPL35, RPL35A, RPL36, RPL36A, RPL37, RPL37A, RPL38, RPL39, RPL4, RPL41, RPL5, RPL6, RPL7, RPL7A, RPL8, RPL9, RPLP0, RPLP1, RPLP2, RPS10, RPS12, RPS13, RPS14, RPS15, RPS15A, RPS16, RPS17, RPS18, RPS19, RPS2, RPS20, RPS21, RPS23, RPS24, RPS25, RPS27, RPS27A, RPS28, RPS29, RPS3, RPS3A, RPS4X, RPS5, RPS6, RPS7, RPS8, RPS9, RPSA, RSL1D1, SARAF, SATB1, SCML4, SELL, SERINC5, SFXN1, SH3BP1, SH3YL1, SIRPG, SLFN5, SNRPD2, SSR2, ST13, SUN2, TBC1D10C, TC2N, TCF7, TESPA1, TGFBR2, THEM4, THEMIS, TLE5, TMC6, TMC8, TMEM204, TNFAIP8, TOMM7, TPT1, TRABD2A, TRAF3IP3, TSC22D4, TXK, U2AF1L4, UBA52, UBE2D2, UQCRB, UXT, ZAP70
